Paper: PMC8564519 (part 3 of 3)
Gene lists read by software from the paper's tables and supplementary files (Rummagene). Names were converted to human gene symbols, whatever the organism studied; row order is not kept.

Column: 41467_2021_26447_MOESM5_ESM.xlsx-differentially_expressed_genes-Unnamed_10
Caption: LGALS3BP, we generated human induced pluripotent stem cell (iPSC)-derived cerebral organoids (COs)38 (Supplementary Fig. **1**)  Supplementary Data 1
Genes (1992): A1BG, AAK1, AAMP, AARS1, AATF, ABCA3, ABHD10, ABHD17B, ABHD3, ABHD5, ABRACL, ABTB1, ACAA2, ACAT2, ACSL3, ACSL4, ACSS2, ACTG1, ACTL6B, ACTR1B, ACTR3B, ACVR1B, ACVR2A, ADA, ADA2, ADAMTS4, ADAT1, ADCK2, ADGRB1, ADGRB3, ADGRG1, ADGRL3, ADGRV1, ADM5, ADRA2A, AFDN, AFF3, AFP, AGAP6, AGPAT2, AGPAT4, AGTPBP1, AHDC1, AHSA1, AIFM1, AK1, AK6, AKAP10, AKAP17A, AKAP7, AKAP8L, AKIRIN1, AKIRIN2, AKR1B1, AKR1C1, AKR1C2, AKT3, ALAD, ALCAM, ALDH2, ALDOA, ALG13, ALKBH3, ALPK1, AMD1, AMFR, AMOT, ANAPC11, ANAPC15, ANAPC16, ANK3, ANKFY1, ANKHD1, ANKMY2, ANKRA2, ANKRD10, ANKRD12, ANKRD13B, ANKRD36B, ANKRD37, ANKRD46, ANKS1B, ANO5, ANP32A, AP1M1, AP1S2, AP2M1, AP2S1, APLP2, APOA1, APOA2, APOC1, APOO, ARAP3, ARB2A, ARC, ARF1, ARFGAP2, ARG2, ARHGAP21, ARHGAP44, ARHGAP8, ARHGEF10, ARHGEF11, ARHGEF9, ARID1B, ARIH1, ARL17B, ARL3, ARL4A, ARL4C, ARL6IP1, ARMCX3, ARMCX6, ARPC1A, ARPC2, ARPC3, ARPP21, ARRDC4, ASB13, ASCL1, ATAD1, ATAT1, ATF1, ATF3, ATF4, ATG2A, ATG4A, ATP11C, ATP13A2, ATP1A1, ATP5F1A, ATP5F1B, ATP5F1C, ATP5F1D, ATP5MC2, ATP5MC3, ATP5MF, ATP5MG, ATP5MK, ATP5PB, ATP5PD, ATP5PF, ATP5PO, ATP6AP2, ATP6V0B, ATP6V0E1, ATP6V1D, ATP6V1F, ATP6V1G1, ATP6V1H, ATP9A, ATR, ATXN1L, ATXN2L, AURKAIP1, B3GALNT1, B3GAT1, B3GAT2, B3GAT3, B4GALT4, BACC1, BACE1, BASP1, BAZ2B, BBC3, BBLN, BBX, BCAP29, BCL11A, BCL11B, BCL7A, BCL7B, BCORL1, BEX2, BEX3, BEX5, BHLHE22, BICDL1, BIN1, BLCAP, BLOC1S1, BLVRB, BNIP3, BOD1, BORCS6, BRD2, BRI3, BRINP3, BRK1, BRWD1, BSDC1, BSG, BTBD6, BTBD8, BTF3, BTG1, BTG2, BZW2, C10orf95, C11orf58, C11orf87, C11orf96, C12orf57, C17orf75, C19orf81, C1orf216, C1orf35, C1orf52, C2CD2L, C2orf80, C3orf70, CA11, CA12, CA5B, CABYR, CACNA1C, CACNB3, CACNG8, CACTIN, CACYBP, CADM1, CADM2, CADM3, CADM4, CALB2, CALM1, CALM2, CALY, CAMK2B, CAMKK2, CAP2, CARHSP1, CAT, CC2D1A, CCAR1, CCDC126, CCDC150, CCDC28B, CCDC59, CCDC88B, CCDC92, CCNB1IP1, CCNF, CCNL1, CCS, CCT2, CCT6A, CCZ1, CCZ1B, CD200, CD24, CD63, CD81, CD99, CD99L2, CDC25B, CDC42EP3, CDC42EP4, CDC7, CDH12, CDH13, CDH18, CDH2, CDH24, CDH3, CDH7, CDH8, CDK11A, CDK14, CDK16, CDK20, CDK6, CDKL3, CDKN2AIP, CEBPZOS, CELF1, CELF2, CELF3, CELF4, CENPV, CEP295, CEP57, CFAP20, CFAP53, CFDP1, CFL2, CFLAR, CHCHD10, CHCHD2, CHERP, CHKA, CHL1, CHMP2A, CHMP2B, CHMP4B, CHN1, CHN2, CHPF, CHST10, CHST8, CHTF8, CIAO2B, CIAO3, CIART, CIRBP, CISD1, CISD2, CITED2, CITED4, CKB, CKMT1A, CKMT1B, CKS2, CLCN4, CLIC1, CLK1, CLK4, CLSTN3, CLTA, CLVS1, CMBL, CMC2, CNIH1, CNPY3, CNR1, CNTN4, COASY, COG1, COG7, COL3A1, COL6A1, COL9A3, COMMD2, COMMD3, COMMD7, COMT, COPE, COPS3, COQ8A, CORO2B, CORO7, COTL1, COX20, COX4I1, COX5A, COX5B, COX6A1, COX6B1, COX7A2, COX7A2L, COX7C, COX8A, COXFA4, CPE, CPNE3, CPSF7, CREBZF, CREG1, CRIP2, CRIPT, CRMP1, CROCC, CRTAP, CRY1, CRYZ, CSAD, CSRNP1, CSRP2, CSTB, CTDNEP1, CTNNB1, CTPS1, CTPS2, CTSC, CTSD, CTSL, CTTNBP2, CTXN1, CWC25, CXADR, CXCL12, CXXC5, CYB5A, CYB5B, CYC1, CYTH1, DAAM1, DAB1, DACH2, DACT3, DAPK3, DAZAP2, DBI, DCAF4, DCC, DCLK1, DCLK2, DCN, DCP1A, DCTN3, DCUN1D4, DCX, DCXR, DDIT3, DDOST, DDR1, DDX18, DDX24, DDX3Y, DDX5, DDX6, DECR1, DEDD2, DEF8, DEGS1, DEPP1, DERA, DERL1, DESI1, DEXI, DGKE, DGKH, DHCR24, DHCR7, DHRS1, DHX34, DIAPH2, DIMT1, DKK3, DLG2, DLGAP1, DLL1, DLST, DLX1, DLX2, DLX5, DMD, DMTN, DNAJA1, DNAJA3, DNAJB1, DNAJB9, DNAJC12, DND1, DNER, DNM1, DOK5, DPH7, DPP6, DPP7, DPP8, DPY30, DPYSL2, DPYSL4, DSTN, DSTYK, DTNA, DUOX1, DUSP1, DUSP10, DUSP14, DUSP2, DUSP4, DUSP6, DVL2, DYNC2I1, DYNLL1, DYNLL2, DYNLRB1, DYNLT1, E2F3, EBP, EBPL, ECI2, EDF1, EEA1, EEF1A1, EEF1A2, EEF2, EFNB1, EFNB2, EFTUD2, EGR1, EHD1, EID1, EID2, EIF1, EIF1AY, EIF1B, EIF2AK3, EIF2S2, EIF2S3, EIF3A, EIF3E, EIF3F, EIF3K, EIF3L, EIF4A2, EIF4B, EIF4H, ELK1, ELMO2, ELOC, ELOVL5, ELOVL6, ELP5, EMC10, EMC4, EMX1, EMX2, ENC1, ENO1, ENOPH1, EPC1, EPCAM, EPHA10, EPHA5, EPHB1, EPRS1, ERCC1, ERG28, ERGIC1, ERH, ERICH1, ERO1B, ERV3-1, ESD, ETFA, ETHE1, ETNK1, ETS2, ETV1, EVI5, EVL, EXT2, EZR, F2R, FAAP20, FABP3, FABP5, FABP7, FADS2, FADS3, FAHD2A, FAM117B, FAM131B, FAM133A, FAM133B, FAM162A, FAM171A2, FAM177A1, FAM184B, FAM199X, FAM219A, FAM53C, FAM89B, FANCL, FASN, FAXC, FAXDC2, FBXL20, FBXO21, FCHO1, FDFT1, FDPS, FEZ1, FEZF1, FEZF2, FGF12, FGF13, FGFBP3, FHOD1, FIBP, FIP1L1, FJX1, FKBP1A, FKBP1B, FKBP2, FKBP3, FLNB, FLOT1, FLRT3, FLVCR1, FN3KRP, FNBP1, FNDC3B, FNIP1, FOS, FOXG1, FOXO3, FOXO6, FOXP4, FRMD4B, FRY, FSIP2, FTH1, FTL, FUS, FXYD6, FYRD1, FZD1, FZD7, GABARAPL1, GABARAPL2, GABBR2, GABRA2, GABRA3, GABRA5, GABRB1, GABRB2, GABRG2, GADD45B, GADD45G, GADD45GIP1, GAL3ST4, GALC, GALK2, GAPDH, GART, GATAD1, GCFC2, GCSH, GDE1, GEMIN8, GET1, GFOD1, GFOD2, GFRA2, GFY, GGT7, GLG1, GLO1, GLRX, GLS, GNAL, GNAO1, GNG12, GNG2, GNG3, GNG5, GNL3, GOPC, GORASP1, GOT2, GPC4, GPM6B, GPR108, GPR82, GPR85, GPRIN3, GPX1, GPX4, GREM2, GRHL1, GRIA1, GRIA3, GRIK3, GRIN2B, GRIPAP1, GRM3, GRPEL1, GSK3A, GSKIP, GSN, GSTA4, GSTM3, GSTO1, GSTP1, GTF2A2, GTF2H2, GTF2IRD1, GTF2IRD2, GTF3C6, GTPBP3, GUCY1A1, GUK1, H1-0, H2AC6, H2AX, H3-3A, H3-3B, HARS2, HBEGF, HBQ1, HCN3, HDGF, HDLBP, HEBP2, HECTD2, HERPUD1, HES4, HES6, HEXIM1, HEXIM2, HGF, HILPDA, HINFP, HINT1, HINT2, HIP1R, HLA-B, HLA-DMA, HMBOX1, HMGB1, HMGB3, HMGCR, HMGCS1, HMGN1, HMGN2, HMGN3, HNRNPA1, HNRNPA1L2, HNRNPD, HNRNPDL, HNRNPL, HNRNPR, HOMER1, HOMER3, HOOK2, HPCAL4, HPS3, HRAS, HS3ST1, HSBP1, HSD17B10, HSD17B11, HSD17B12, HSD17B7, HSF2, HSP90AA1, HSP90B1, HSPA13, HSPA1A, HSPA1B, HSPA5, HSPA6, HSPA8, HSPA9, HSPH1, HYPK, ID3, ID4, IDH1, IDH2, IDI1, IER2, IER3, IER5, IFFO1, IFI27L2, IFI44, IFITM3, IFRD1, IFT25, IGF2, IGFBP2, IGFBP4, IGFBP5, IGSF1, IGSF3, IGSF8, IKBKG, IKZF4, IL1RAPL1, IMPDH1, ING1, ING2, INKA2, INO80E, INPP1, INSIG1, INTS6, IRF2BP1, IRF2BPL, IRS2, ISG20L2, ISLR2, ITGB1BP1, JAZF1, JMJD6, JOSD2, JUN, JUNB, JUND, KANSL1, KANSL2, KAT2A, KAT5, KBTBD6, KCNF1, KCNJ6, KCNK12, KCNK3, KCNMA1, KCNN2, KCTD13, KCTD5, KDM5B, KDM5C, KDM5D, KDM6A, KDSR, KHSRP, KIAA0319L, KIAA0513, KIAA0930, KIAA2012, KIF1A, KIF1B, KIF21A, KIF22, KIF2A, KIF3B, KIF5B, KIF5C, KIFBP, KIRREL1, KIRREL3, KLC1, KLC4, KLF10, KLF11, KLF12, KLF6, KLF7, KLHDC8A, KLHL13, KLHL15, KLHL2, KLHL23, KLHL35, KMT2E, KMT5C, KNSTRN, KPNA2, KRTCAP2, KTI12, KTN1, LAGE3, LAMB1, LAMTOR4, LAMTOR5, LAPTM4B, LARP1B, LARP6, LASP1, LBH, LDHB, LDLR, LDOC1, LEF1, LGALS1, LGMN, LHFPL6, LIG1, LILRB3, LIN37, LIN7A, LINGO1, LMBR1L, LMO3, LMO4, LNX1, LPCAT4, LPL, LRCH2, LRP11, LRRC26, LRRC28, LRRC37A2, LRRC37B, LRRC47, LRRC4C, LRRC7, LRRN1, LRRTM2, LRTM2, LSM2, LSM3, LSS, LTAP1, LTBP4, LUC7L2, LUC7L3, LUM, LY6E, LYRM4, M6PR, MACIR, MACO1, MAD2L1, MAD2L2, MAFB, MAFF, MAFG, MAGEE1, MAGI1, MAGI3, MAMLD1, MAN2A2, MANBAL, MANF, MAOA, MAP1B, MAP1LC3A, MAP3K11, MAP3K13, MAP7D2, MAP9, MAPK10, MAPRE1, MAPRE2, MAPT, MARCKS, MASP1, MAST2, MATCAP1, MAX, MBOAT7, MCL1, MCM4, MCM7, MCMBP, MCTS1, MDFI, MDK, MED17, MED22, MED25, MEIS2, MEN1, MEPCE, MESD, MEST, METTL5, MEX3B, MFAP2, MFF, MFHAS1, MFSD11, MFSD2A, MGAT4A, MGMT, MGP, MGRN1, MGST1, MID1, MIDEAS, MIDN, MIEF2, MIF, MIGA1, MIMS2, MKRN2, MLF2, MLH3, MMAB, MMADHC, MMP17, MN1, MNAT1, MOAP1, MOCS2, MORF4L2, MOSMO, MPZL1, MRFAP1, MRPL18, MRPL19, MRPL20, MRPL21, MRPL23, MRPL41, MRPL42, MRPL49, MRPL51, MRPL57, MRPS30, MSMO1, MSRB2, MT-ATP8, MT-CO1, MT-CYB, MT-ND2, MT-ND4L, MT-ND5, MT-ND6, MT1X, MTCH1, MTCH2, MTDH, MTF2, MUC20, MUL1, MVD, MVK, MXD1, MXI1, MYC, MYH7B, MYL5, MYL6, MYLIP, MYOM2, MZT2A, MZT2B, NAA15, NAA16, NAA25, NAA38, NACA, NACA2, NAGPA, NAIP, NAMPT, NAP1L3, NAPRT, NARF, NAT14, NAXD, NAXE, NBEAL1, NBL1, NBPF9, NCALD, NCDN, NCKAP5, NCKAP5L, NCOA7, NCR3LG1, NDN, NDRG4, NDUFA11, NDUFA12, NDUFA2, NDUFA3, NDUFA5, NDUFA8, NDUFAB1, NDUFAF1, NDUFAF3, NDUFB1, NDUFB10, NDUFB11, NDUFB2, NDUFB3, NDUFB5, NDUFB7, NDUFB8, NDUFB9, NDUFC2, NDUFS4, NDUFS5, NDUFS6, NDUFS7, NDUFS8, NDUFV2, NEBL, NECAB1, NECAB3, NECAP1, NECAP2, NECTIN2, NECTIN3, NEDD8, NEFL, NEFM, NEGR1, NENF, NEO1, NETO2, NEU1, NEURL1, NEUROD2, NEUROD6, NFE2L1, NFIA, NFIB, NFIX, NFS1, NGEF, NHLH1, NHP2, NHS, NICOL1, NIPSNAP1, NKAIN1, NKAIN3, NKAIN4, NKRF, NLGN4X, NLGN4Y, NLN, NLRP2, NME1, NME3, NME4, NMRAL1, NMT1, NNAT, NOL4, NOP2, NOVA1, NOVA2, NPAS3, NPAT, NPM1, NPRL2, NPTX1, NR1D2, NR2F1, NR2F2, NRDE2, NREP, NRIP1, NRN1, NRP2, NRSN1, NRXN2, NRXN3, NSA2, NSDHL, NSG2, NSUN6, NTAQ1, NTM, NTRK2, NTRK3, NUAK1, NUAK2, NUCB1, NUCKS1, NUCLEOLIN, NUDCD3, NUDT10, NUDT11, NUDT14, NUDT5, NUMB, NUP93, NUTF2, NXPH4, OAT, OAZ1, OCIAD2, OCLN, ODC1, OFD1, OLFM1, OLFM2, ORC6, OS9, OSBPL11, OSBPL1A, OTUD1, OTUD5, P3H1, PAFAH1B3, PAK1, PAK3, PALMD, PAQR4, PARD3B, PARK7, PARP1, PCDH10, PCDH11X, PCDH19, PCDHB14, PCDHB16, PCDHB2, PCDHB9, PCDHGB6, PCGF6, PCMT1, PCP4, PCSK1N, PCSK4, PCSK7, PCYT2, PDCD5, PDCD6IP, PDCD7, PDE1B, PDE4B, PDE7A, PDE8B, PDGFC, PDLIM4, PDP1, PDXDC1, PDZRN3, PEF1, PEG3, PELI1, PEX5, PEX6, PFDN2, PFDN5, PFKL, PFKP, PGAM1, PGAM5, PGD, PGK1, PGLS, PGM2L1, PGP, PGRMC1, PHACTR3, PHB1, PHIP, PHKB, PHLDA1, PHPT1, PHTF2, PHYKPL, PI4K2A, PI4KB, PICK1, PID1, PIK3IP1, PIK3R1, PIK3R3, PIM2, PIN1, PINK1, PIP4P1, PIP5KL1, PISD, PITHD1, PJA1, PKIA, PKIB, PLA2G15, PLA2G6, PLCH1, PLD3, PLEKHA1, PLEKHH2, PLGRKT, PLIN2, PLK2, PLP1, PLPP5, PLPPR4, PLPPR5, PLS3, PLXNA2, PLXNC1, PLXND1, PNCK, PNISR, PNMA1, PNMA8A, PNN, PNPLA3, PNPLA4, POLDIP3, POLE, POLR2F, POLR2K, POLR2L, POMP, POR, POU2F1, POU2F2, POU3F1, POU3F2, POU3F3, POU6F1, PPDPF, PPFIBP1, PPIL6, PPM1K, PPP1CA, PPP1R10, PPP1R14B, PPP1R15A, PPP1R16A, PPP1R18, PPP1R1A, PPP1R1B, PPP1R37, PPP1R3F, PPP2R2B, PPP2R5A, PRAG1, PRC1, PRCC, PRDX2, PRDX3, PRDX4, PRELID1, PRKAB1, PRKAG1, PRKCB, PRKCSH, PRKD3, PRKRIP1, PRNP, PRPF3, PRPF38B, PRPF4, PRPF40B, PRPF8, PRPS1, PRPSAP1, PRRG2, PRRT1, PRRT2, PRUNE1, PRXL2A, PRXL2B, PSAP, PSD, PSD3, PSMA1, PSMA4, PSMA7, PSMB5, PSMB6, PSMD10, PSMD14, PSMD8, PSTPIP2, PTCD1, PTMA, PTN, PTPN5, PTPRD, PTPRN2, PTPRO, PTPRZ1, PTRHD1, PUDP, PURG, PUS7L, PVR, PXMP2, PXMP4, PYCR1, PYROXD1, QDPR, QTRT1, R3HDM1, RAB11B, RAB14, RAB26, RAB33A, RAB3B, RAB3C, RAB40C, RAB4B, RAB5A, RAB5B, RAB5IF, RAB9B, RABAC1, RABEP1, RABEP2, RABGAP1L, RABGGTB, RAC1, RAC3, RACK1, RAD9A, RAF1, RAI14, RAI2, RALY, RAN, RANGAP1, RAP1GDS1, RAP2B, RAP2C, RAPGEF6, RASA4, RASAL2, RASSF4, RBBP6, RBBP7, RBFOX1, RBFOX2, RBM11, RBM14, RBM15B, RBM23, RBM25, RBM39, RBM41, RBM42, RBMS1, RBX1, RCBTB2, RCC1L, RDH11, REL, REM2, RETREG2, RFTN1, RFX7, RGMA, RGS16, RGS17, RGS2, RGS3, RHOB, RHPN1, RIC3, RIC8A, RIIAD1, RIMKLB, RIPOR2, RNASEH2C, RNASEK, RND1, RND3, RNF146, RNF152, RNF180, RNF187, RNF24, RNF41, RNF7, RORB, RPAIN, RPL10, RPL11, RPL12, RPL13, RPL13A, RPL14, RPL17, RPL18, RPL18A, RPL19, RPL24, RPL26, RPL27A, RPL28, RPL29, RPL3, RPL36, RPL36A, RPL36AL, RPL37, RPL37A, RPL38, RPL39, RPL41, RPL5, RPL6, RPL7, RPL7A, RPL8, RPL9, RPLP0, RPLP1, RPLP2, RPP21, RPRM, RPS10, RPS11, RPS13, RPS15A, RPS18, RPS19, RPS2, RPS20, RPS21, RPS24, RPS26, RPS27A, RPS27L, RPS28, RPS3, RPS3A, RPS4X, RPS5, RPS6, RPS6KL1, RPS7, RPS9, RPUSD4, RRAS2, RRN3, RSPH9, RSPO3, RSRC2, RTL8A, RTN3, RTRAF, RUNDC1, RUNDC3A, RUNDC3B, RUNX1T1, RUSC1, RUSF1, RUVBL1, RXRB, S100A11, SAE1, SAP18, SAP30BP, SAT1, SC5D, SCAI, SCAMP4, SCAND1, SCD, SCG2, SCG5, SCMH1, SCML1, SCN3B, SDHC, SEC11C, SEC23B, SEC61A2, SEC61B, SEC61G, SEL1L, SELENOW, SEMA4A, SEMA4B, SEMA5B, SERF2, SERINC2, SERP2, SERPINI1, SERTAD1, SESN2, SETD5, SEZ6L, SEZ6L2, SF1, SF3A2, SF3B6, SFI1, SFPQ, SFT2D1, SGIP1, SGK1, SGTA, SH2D3C, SH3BGRL3, SH3BP5, SH3GL1, SH3GL3, SH3RF1, SHFL, SHISA5, SHISAL1, SHTN1, SIAH2, SIAH3, SIGIRR, SIMC1, SIRAL2, SIRPA, SIRT7, SKIDA1, SKP1, SLA, SLC16A1, SLC16A2, SLC16A3, SLC1A4, SLC1A6, SLC24A2, SLC25A1, SLC25A14, SLC25A25, SLC25A28, SLC25A29, SLC25A44, SLC25A6, SLC29A2, SLC35A1, SLC35A2, SLC35B3, SLC37A3, SLC38A2, SLC5A3, SLC6A6, SLC8A1, SLF1, SLITRK4, SMAD1, SMAD2, SMAP1, SMARCA1, SMARCB1, SMARCC2, SMC3, SMDT1, SMIM13, SMIM14, SMOC1, SMPD3, SMPD4, SNAP47, SNAPC3, SNCAIP, SNCB, SNF8, SNRNP25, SNRPA1, SNRPC, SNRPF, SNRPG, SNTB2, SNX3, SNX32, SNX6, SOCS1, SOD1, SON, SORCS3, SOWAHC, SOX11, SOX4, SOX9, SPAG16, SPATA33, SPATC1L, SPATS2L, SPCS1, SPCS2, SPECC1, SPG7, SPHK2, SPHKAP, SPIDR, SPOCK1, SPPL2B, SPRTN, SPRY1, SQLE, SRD5A1, SREBF2, SREK1IP1, SRGAP2B, SRI, SRP14, SRPK1, SRRM4, SRSF10, SRSF5, SRSF7, SSB, SSBP1, SSBP3, SSR4, SST, SSTR2, SSU72, ST18, ST3GAL1, ST3GAL6, ST7, ST8SIA1, ST8SIA2, STARD3, STARD4, STAT3, STMN1, STMN2, STMN4, STMP1, STOX2, STRIP1, STX2, STXBP1, SUB1, SUCLG1, SULT4A1, SUMF2, SUMO1, SUN2, SURF6, SVOP, SYAP1, SYBU, SYCP2L, SYNC, SYNE2, SYNGAP1, SYNJ2BP, SYT1, SYT11, SYT13, SYT4, SYTL4, TAB1, TAC3, TAF1A, TAF1C, TAF1D, TAF7, TAF9, TAF9B, TAFA2, TAFA5, TAGLN2, TALDO1, TAMM41, TAOK3, TARBP1, TBC1D12, TBCA, TBCB, TCEAL1, TCEAL2, TCEAL3, TCEAL4, TCEAL5, TCEAL7, TCEAL8, TCEAL9, TCF25, TCF4, TCF7, TDG, TDRKH, TEDC2, TENT2, TFE3, TFIP11, THAP11, THOC3, THOC7, THRA, THSD7A, THUMPD1, THUMPD3, TIMM8B, TIPARP, TKT, TLE2, TLE4, TMEFF2, TMEM108, TMEM121, TMEM126A, TMEM129, TMEM132A, TMEM147, TMEM14A, TMEM14C, TMEM150C, TMEM151B, TMEM161A, TMEM184B, TMEM191B, TMEM192, TMEM213, TMEM222, TMEM230, TMEM260, TMEM35A, TMEM41B, TMEM47, TMEM54, TMEM59L, TMEM97, TMSB10, TNFAIP1, TNNI3, TNNT1, TNPO1, TNPO2, TNR, TNRC6C, TNS2, TOB2, TOMM40, TOMM40L, TOMM7, TOPORS, TPI1, TPRG1L, TPST1, TPT1, TRA2A, TRA2B, TRAPPC1, TRAPPC2, TRAPPC2L, TRAPPC4, TRAPPC6A, TRIB1, TRIB2, TRIM16, TRIM28, TRIM41, TRPC4AP, TSC2, TSC22D1, TSC22D2, TSC22D3, TSPAN2, TSPYL2, TSTD1, TSTD2, TTC3, TTC33, TTC9B, TTC9C, TTR, TTYH3, TUBA1A, TUBA1B, TUBB, TUBB2A, TUBB2B, TUBB3, TUFT1, TXLNG, TXN, TXNDC16, TXNDC17, TXNIP, TXNL4A, TXNRD2, TYW3, TYW5, UAP1, UBA1, UBB, UBC, UBE2D1, UBE2D2, UBE2E3, UBE2H, UBE2L6, UBE2R2, UBE2V2, UBE2Z, UBLCP1, UCK2, UCP2, UFC1, UIMC1, UNG, UPF3A, UQCC2, UQCR10, UQCR11, UQCRB, UQCRC1, UQCRC2, UQCRFS1, UQCRH, UQCRQ, UROS, USP11, USP20, USP21, USP27X, USP5, USP9X, USP9Y, USPL1, UTY, VASH1, VAT1, VBP1, VCAN, VCP, VCPKMT, VDAC2, VEZT, VIM, VKORC1, VLDLR, VMA22, VOPP1, VPS37D, VPS9D1, VSTM2B, VSTM2L, VWA5A, VWCE, WASF1, WBP2, WDFY2, WDR18, WDR20, WDR37, WDR54, WFDC2, WIPF2, WIPI1, WNT7A, WNT7B, XBP1, XKR4, XPR1, YAF2, YBEY, YBX1, YEATS4, YJEFN3, YJU2, YWHAH, YY1, ZBTB16, ZBTB18, ZBTB20, ZBTB35, ZBTB38, ZBTB8B, ZC2HC1A, ZC3H15, ZC4H2, ZCCHC12, ZCCHC18, ZCCHC8, ZCRB1, ZDHHC9, ZEB2, ZFAND2A, ZFAND5, ZFAND6, ZFHX2, ZFP1, ZFP28, ZFPM2, ZFX, ZFY, ZFYVE27, ZMYM5, ZNF16, ZNF195, ZNF202, ZNF254, ZNF263, ZNF273, ZNF274, ZNF280C, ZNF280D, ZNF283, ZNF286A, ZNF322, ZNF335, ZNF346, ZNF350, ZNF37A, ZNF385D, ZNF404, ZNF408, ZNF420, ZNF428, ZNF430, ZNF454, ZNF512, ZNF516, ZNF548, ZNF550, ZNF558, ZNF562, ZNF565, ZNF568, ZNF574, ZNF580, ZNF584, ZNF585A, ZNF608, ZNF618, ZNF622, ZNF669, ZNF675, ZNF692, ZNF699, ZNF703, ZNF738, ZNF74, ZNF765, ZNF785, ZNF804A, ZNF821, ZNF829, ZNF875, ZNF90, ZNF92, ZNG1A, ZRSR2, ZSCAN32, ZYX

Column: 41467_2021_26447_MOESM5_ESM.xlsx-Extended_Data_Fig_4j-Unnamed_0
Caption: LGALS3BP, we generated human induced pluripotent stem cell (iPSC)-derived cerebral organoids (COs)38 (Supplementary Fig. **1**)  Supplementary Data 1
Genes (257): ABRACL, ACAT2, ACTB, ACTG1, ALDOA, AMBN, ANP32B, AP1S2, ARF1, ARL6IP1, ARPP21, ATP5PD, ATP5PF, ATP5PO, ATP6V0B, BASP1, BCL11A, BCL11B, BLCAP, BNIP3, BTG1, C11orf96, CALM1, CALY, CARHSP1, CCND2, CCNL1, CD24, CD81, CDK16, CHCHD10, CHCHD2, CHMP4B, CIAO2B, CKB, CKS2, CLK1, COMMD7, COX4I1, COX5A, COXFA4, CPNE3, CSRP2, CSTB, CXCR4, CYC1, DCX, DDIT4, DDX5, DHCR7, DLL1, DNAJB1, DOK5, DUSP1, DYNLL1, DYNLRB1, DYNLT1, EEF1A2, EFNB1, EGR1, EIF1AY, EIF2S2, EIF2S3, EIF3E, ENC1, ENO1, ESD, EVL, FABP5, FABP7, FAM107A, FAM162A, FANCL, FDFT1, FDPS, FGF13, FGFBP3, FJX1, FKBP3, FOS, FTH1, FTL, FUS, FXYD6, GADD45G, GAPDH, GPM6B, GPX1, GSTP1, GTF3C6, H1-0, H2AZ1, H3-3A, H3-3B, HEBP2, HERPUD1, HES1, HES5, HES6, HEY1, HINT1, HMGB1, HMGB3, HMGCR, HMGCS1, HMGN1, HMGN2, HMGN3, HNRNPA1, HNRNPA2B1, HNRNPD, HSPA5, ID4, IDI1, IER2, IFI44L, IFRD1, IGFBP2, IGFBP5, INSIG1, JUN, JUNB, KLF6, KPNA2, LDLR, LMO3, LSM3, LUC7L3, MAGED1, MAP1LC3A, MAP3K13, MARCKS, MDK, MEIS2, MGST1, MGST3, MORF4L2, MSMO1, MT3, MVD, NAP1L1, NAP1L3, NDN, NDUFB11, NDUFB9, NDUFC2, NDUFV2, NEUROD6, NFIA, NFIB, NKAIN4, NNAT, NOVA1, NPC2, NR2F1, NR2F2, NRN1, NRP2, NSG2, NUCLEOLIN, OCIAD2, ODC1, PAK3, PDCD5, PEA15, PHGDH, PHPT1, PIK3R1, PJA1, PLP1, POLR2L, POMP, PPDPF, PPP1R1B, PRDX4, PRKCB, PSMA7, PSMB6, PTN, RAB33A, RBBP7, RBM25, RBMX, RHOB, RPL12, RPL17, RPL36A, RPL37A, RPL38, RPL41, RPS10, RPS19, RPS2, RPS21, RPS26, RPS27L, RPS4X, RPS6, RPS9, SCD, SCG5, SCRG1, SELENOW, SEPTIN7, SERF2, SET, SEZ6L2, SFPQ, SH3BGRL3, SLF1, SMDT1, SNCB, SNX3, SOX11, SOX2, SOX4, SQLE, SRI, SRP14, SRSF3, STMN1, STMN2, STMN4, SYNE2, SYT1, SYT11, TAC3, TAF1D, TBCB, TCEAL1, TCEAL5, TCEAL7, TCEAL8, TCEAL9, THOC7, THSD7A, TKT, TMEM35A, TMEM97, TMSB4X, TPI1, TRA2B, TSC22D1, TTC9B, TTR, TUBA1B, TUBB, TUBB2B, TXLNG, TXNIP, UBA1, UBB, USP11, VCAN, WNT7B, ZBTB18, ZC3H15
